Source: Rummagene, which extracts columns of genes from supplementary tables. Genes are given as human symbols even where the study used another organism, and not in the table's order.

Genes (6): IDO1, PTEN, STAT3, CD44, CD4, CD274
Column: cancers-17-02529.nxml-Table_1-Marker

Paper: PMC12345659
